Paper: PMC11406078
Source: Rummagene, which extracts columns of genes from supplementary tables. Genes are given as human symbols even where the study used another organism, and not in the table's order.

Column: mmc3.xlsx-SF_serum_proteomics-SF
Genes (43): ANXA5 APCS ARHGDIA CALML5 CASP14 CDC42 CHAD CSPG4 CTSG DCD ELANE EPB42 FABP5 FCN3 GOT1 GPX1 IGSF22 KRT1 KRT10 KRT14 KRT2 KRT6B KRT9 LCN1 LTA4H MMRN1 MPO MPP1 NUTF2 PGLYRP1 PIP PNP POC1A PSMA5 PSMC3 PSMF1 RGSL1 SBSN SERPINB3 SPTA1 SPTB THBS1 TYMP

Column: mmc3.xlsx-SF_serum_proteomics-serum
Genes (21): ACTB ENO1 GDI2 H2AC4 H2BC12 H4C1 HFE HNRNPA1 HNRNPC HSP90AA1 IGF2 IL1RAP KRT17 KRT6A LCN2 P4HB PTMA S100A11 TUBA1B UBB YWHAQ

Column: mmc3.xlsx-Proteomics_reactome-Unnamed_1
Genes (6): APCS CALML5 CDC42 DEFA3 KRT2 PSMC3

Column: mmc3.xlsx-Proteomics_reactome-Unnamed_2
Genes (6): CTSG FCN3 KRT1 KRT14 PSMC3 RAC2

Column: mmc3.xlsx-Projection_analysis_SF-Pain_detect_significant; mmc3.xlsx-Comparison_projection_analysis-Unnamed_0
Genes (17): AHSG CALU CCT4 CFL1 CLTC EIF2S3 HNRNPH1 HSD17B10 HSPA9 LCN1 PI16 PNP PTBP1 RPLP0 RPS8 TCP1 UBB

Column: mmc3.xlsx-Projection_analysis_SF-WOMAC_Stiffness; mmc3.xlsx-Comparison_projection_analysis-Unnamed_1
Genes (22): AHSG AHSP CALU CCT4 GOT2 H1-2 LCN1 LMNA MAN1A1 NSFL1C PCMT1 PI16 PPIA PSMA3 PSMA5 PSMD5 RACK1 RPLP0 RPS8 SYNCRIP UBE2L3 YWHAQ

Column: mmc3.xlsx-Projection_analysis_SF-WOMAC_pain; mmc3.xlsx-Comparison_projection_analysis-Unnamed_2
Genes (24): AHSG AHSP CALU CLTC COMP DCD ESD F9 FN1 HSD17B10 IGF1 IGFBP6 LCN1 LGALS1 LMNA MAN1A1 PA2G4 PCMT1 PI16 PSMD5 RACK1 RPS8 TTR VASN

Column: mmc3.xlsx-Projection_analysis_SF-WOMAC_Activity; mmc3.xlsx-Comparison_projection_analysis-Unnamed_3
Genes (24): AHCY AHSG AHSP ATIC CALU CFL1 CLTC EIF2S3 HNRNPH1 HSD17B10 HSP90AA1 LCN1 LGALS1 LMNA NPC2 PA2G4 PCMT1 PI16 PSMA3 PSMA5 PSMD5 RPLP0 TMSB4X UBB

Column: mmc3.xlsx-Projection_analysis_SF-Unnamed_8
Genes (49): AHCY AHSG AHSP ATIC CALU CCT4 CFL1 CLTC COMP DCD EIF2S3 ESD F9 FN1 GOT2 H1-2 HNRNPH1 HSD17B10 HSP90AA1 HSPA9 IGF1 IGFBP6 LCN1 LGALS1 LMNA MAN1A1 NPC2 NSFL1C PA2G4 PCMT1 PI16 PNP PPIA PSMA3 PSMA5 PSMD5 PTBP1 RACK1 RPL9 RPLP0 RPS8 SYNCRIP TCP1 TMSB4X TTR UBB UBE2L3 VASN YWHAQ

Column: mmc3.xlsx-projection_analysis_serum-Pain_detect_significant
Genes (5): AZGP1 C8A CFI FCN2 VTN

Column: mmc3.xlsx-projection_analysis_serum-WOMAC_Stiffness; mmc3.xlsx-Comparison_projection_analysis-Unnamed_7
Genes (10): ALDOA ATRN BTD C8A FCGR3A FCN2 MSN NPM1 SELL VTN

Column: mmc3.xlsx-projection_analysis_serum-WOMAC_pain; mmc3.xlsx-Comparison_projection_analysis-Unnamed_8
Genes (9): ATRN BCHE BTD C8A CLEC3B CPB2 FCN2 HRG VTN

Column: mmc3.xlsx-projection_analysis_serum-WOMAC_Activity; mmc3.xlsx-Comparison_projection_analysis-Unnamed_9
Genes (12): ATRN BCHE BTD C8A CFB CLEC3B CPB2 FCN2 HRG PON3 SELL SERPINA6

Column: mmc3.xlsx-Effect_score-Effect_score_SF
Genes (23): A1BG ACTA2 AGT ALDOC CLEC3B CTSD F13A1 FABP5 FGL2 LTF NPC2 PEPD PSMD10 SBSN SERPINA4 SERPINA6 SERPINA7 SERPINB3 SERPINC1 SERPINF1 TNXB VTN YWHAQ

Column: mmc3.xlsx-DIABLO-SF
Genes (8): CLEC3B CTSD PSMD10 S100A9 SBSN SERPINA4 SERPINB3 SERPINF1

Column: mmc3.xlsx-DIABLO-serum
Genes (5): APOA1 DBH FCGBP LBP VWF

Column: mmc3.xlsx-DIABLO-Unnamed_8
Genes (13): APOA1 CLEC3B CTSD DBH FCGBP LBP PSMD10 S100A9 SBSN SERPINA4 SERPINB3 SERPINF1 VWF
